Paper: PMC3269534
Source: Rummagene, which extracts columns of genes from supplementary tables. Genes are given as human symbols even where the study used another organism, and not in the table's order.

Column: v1.xml-Table_2-Gene_name
Genes (12): ACKR3, ADAMTS5, CCL21, CCR7, CXCR2, EDIL3, IDE, IGF1, IL33, MMP13, MMP3, TNFAIP6
